Paper: PMC12044882
Source: Rummagene, which extracts columns of genes from supplementary tables. Genes are given as human symbols even where the study used another organism, and not in the table's order.

Column: 13058_2025_2032_MOESM6_ESM.xlsx-Supplementary_Table_3A-Unnamed_1
Genes (15): ERBB2, BCLAF1, BRCA2, AFF3, CBLC, CDH1, WWTR1, HEY1, CYP2C8, PIK3CA, BRCA1, PMS1, TP53, KAT6B, ERBB3

Column: 13058_2025_2032_MOESM6_ESM.xlsx-Supplementary_Table_3B-Unnamed_1
Genes (7): ERBB3, KAT6B, BRCA2, PIK3CA, TP53, ERBB2, BRCA1

Column: 13058_2025_2032_MOESM7_ESM.xlsx-Supplementary_Table_4A-Unnamed_1
Genes (83): PTPRD, POLQ, POLRMT, ASXL1, DMD, NOTCH2, GRIN2D, MACF1, ALK, MYH9, FGFR2, THRAP3, FLT3, LZTR1, CDKN1A, PMS1, MSH3, MSH6, MGA, HLA-B, FAT1, AXIN2, TP53, SPTA1, KANSL1, SETBP1, FLNA, ATR, FOXA1, FOXQ1, ZNF133, MAP3K4, H1-2, SMAD4, SETD2, PIK3R2, TET2, RNF43, CASP8, PLXNB2, MLH1, MET, TRAF3, IL7R, HLA-A, CACNA1A, NSD2, PTPRC, APOB, ATM, PTCH1, AR, CNBD1, TSC1, CHD8, MGMT, KMT2C, KIF1A, HUWE1, PRKAR1A, PLCG1, MUC6, ZFHX3, PTPDC1, MEN1, KDM6A, APC, MSH2, ATXN3, BRCA1, CEBPA, MAP3K1, BRCA2, PAX5, ATF7IP, KMT2B, NSD1, RIT1, IRF6, ATRX, DACH1, LATS2, ARID2

Column: 13058_2025_2032_MOESM7_ESM.xlsx-Supplementary_Table_4B-Unnamed_1
Genes (75): ALK, PDGFRA, EGFR, PTCH1, AXIN2, TRAF3, MUC6, ASXL1, COL5A1, RIT1, MECOM, POLE, CNBD1, ZFHX3, MEN1, MGMT, KANSL1, PLXNB2, PLCB4, MYH9, HUWE1, DMD, TP53, NF1, THRAP3, NOTCH2, ZNF133, MET, BRCA2, ERBB2, SETD2, PLCG1, CDH1, POLRMT, MACF1, PIK3CG, MSH2, RBM10, TET2, SETBP1, ERCC2, MGA, ATF7IP, NOTCH1, FOXA1, ATXN3, HLA-B, JAK1, FOXQ1, SOX17, PAX5, ERBB3, HLA-A, CHD4, CDKN1A, H1-2, APC, NSD2, KMT2C, MSH3, ATRX, PIK3R2, MAP3K4, RNF43, ATM, APOB, SPTA1, PMS2, LATS2, POLQ, FLT3, INPPL1, KIF1A, CASP8, CHD8

Column: 13058_2025_2032_MOESM7_ESM.xlsx-Supplementary_Table_4C-Unnamed_1
Genes (78): MSH6, NUP93, MACF1, PMS2, PIK3R2, MSH2, TP53, NOTCH2, NSD2, POLQ, MLH1, POLE, LZTR1, ERBB2, SETD2, APOB, ATM, ATXN3, KANSL1, KMT2C, CDKN1A, SMAD4, HLA-A, MUC6, NSD1, ZNF133, BRCA2, IRF6, FAT1, APC, SPTA1, MAP3K1, FOXA1, LATS2, SMC3, ATF7IP, H3-5, ZFHX3, KMT2B, EGFR, BTG2, RIT1, PLCB4, MYH9, CACNA1A, MAP3K4, SF3B1, CNBD1, IDH2, ASXL2, POLRMT, HLA-B, AXIN2, PAX5, FOXQ1, SETBP1, MET, MSH3, PLCG1, CASP8, CHD4, PTPDC1, MEN1, MGA, ASXL1, DMD, TCF7L2, HUWE1, IL7R, PIK3CA, ATR, H1-2, LATS1, PLXNB2, THRAP3, ALK, PIK3CG, RNF43
